Paper: PMC12466247
Gene lists read by software from the paper's tables and supplementary files (Rummagene). Names were converted to human gene symbols, whatever the organism studied; row order is not kept.

Column: main.nxml-Table_1-Name
Genes (7): PRDX1, ACTB, TPI1, ALDOC, LDHB, SOD1, PGAM1
